Gene lists read by software from the paper's tables and supplementary files (Rummagene). Names were converted to human gene symbols, whatever the organism studied; row order is not kept.

Genes (537): ABCC1, ABCC4, ABHD2, ABHD3, ABLIM1, ACAD8, ACSL3, ADAM22, ADAMTS1, ADCY1, ADD3, ADGRG6, ADGRV1, ADPGK, AFF3, AGR2, AHNAK2, ALDH1A3, ANGPT2, ANKH, ANKRD16, ANKRD37, ANKS1B, ANTXR1, ANXA9, APBA2, APPBP2, ARF4, ARFGAP3, ARFIP2, ARHGAP18, ARHGAP29, ASAP2, ATAD2, ATP11C, ATP1B1, AZGP1, B2M, BAMBI, BARD1, BCAP29, BEND4, BHLHA15, BIRC3, BLOC1S6, BMPR1B, BTD, BTG2, C1R, C1orf116, C1orf21, CA12, CABLES1, CACNB2, CADPS2, CALD1, CALU, CAMK2B, CAMK2D, CAMK2N1, CAMKK2, CANT1, CAPZB, CARMIL1, CBFA2T2, CBLL1, CBLN2, CCDC141, CCNG2, CDCA7L, CDH26, CDK6, CDON, CDYL2, CENPN, CGNL1, CHKA, CHML, CHRNA2, CHST10, CLDN8, CMC2, CNKSR2, CNKSR3, COLEC12, COPG1, CPEB3, CPN1, CREB3L4, CRELD2, CRISPLD2, CSGALNACT1, CTBP1, CXCR4, CYB561A3, CYFIP2, CYP2U1, CYTH1, CYTH3, DBI, DCAF17, DDC, DDIT4, DENND2B, DEPTOR, DERL2, DGAT2, DGKA, DGKH, DHCR24, DIAPH2, DIPK2A, DIS3L, DMXL2, DNAJB9, DNAJC10, DNASE2B, DPYSL2, DSEL, DTL, EAF2, EBP, ECI2, EDEM1, EDEM3, EFCAB11, ELL2, EML1, EML5, ENC1, ENPP5, EPHA3, ERGIC2, ERLEC1, ERN1, ERRFI1, EXO1, EXPH5, F2R, F5, FADS1, FAM111B, FAM117B, FASN, FBXW2, FCHSD2, FDFT1, FICD, FIGNL1, FKBP5, FN1, FRK, FUT8, FYRD1, FZD3, FZD5, GADD45G, GALK2, GALNT10, GARNL3, GATA2, GHR, GIMAP2, GINS1, GLCE, GLUD2, GLYATL2, GMPPA, GMPPB, GNMT, GOLGA4, GPAM, GPR137B, GPR160, GPR63, GRAMD1C, GRB10, GREB1, GRHL1, GRIK1, GSTK1, GTF2E2, H3C2, HACL1, HECTD2, HERC3, HERPUD1, HID1, HLTF, HM13, HMGCR, HMGCS1, HOMER2, HPGD, HS3ST1, HSPA4L, IDI1, IGF1R, IL1RAP, IL1RN, IMPDH2, INPP4B, INSIG1, INTS10, IQGAP2, IRF2BPL, ITGA2, ITGAV, KCNAB2, KCNMA1, KCNN2, KCNS3, KCTD3, KDELR2, KHDRBS3, KITLG, KLF10, KLF4, KLHL23, KLK2, KLK3, KLK4, KRT8, LAMC1, LCP1, LDLR, LGALS8, LIF, LIFR, LNX2, LONRF1, LPAR3, LPIN1, LRBA, LRCH1, LRIG1, LRIG3, LRRC49, LRRC59, LRRC8A, LRRFIP2, LRRN1, LUZP2, LYN, MACIR, MAF, MAK, MALT1, MAN1A1, MANBA, MANEA, MANF, MAP2K4, MAP2K6, MAP7D1, MAPK6, MARCHF1, MARCHF5, MB, MBOAT2, MCCC2, MERTK, MGAT4A, MID1, MKLN1, MLPH, MMAA, MMP16, MPC2, MPHOSPH9, MRPS18A, MSMO1, MTMR9, MTOR, MTURN, MYC, MYDGF, NABP1, NANS, NAP1L3, NAPEPLD, NAT1, NAV1, NCAPD3, NCOA7, NDFIP2, NDRG1, NDUFAF4, NEK1, NEK6, NFKBIA, NFRKB, NIBAN1, NINJ1, NLGN1, NR1D2, NR3C2, NR4A1, NREP, NSG1, NTAQ1, NUAK2, NUP58, ODC1, OPRK1, ORM1, ORM2, OSR2, OTUD7B, OTULINL, PACS1, PAK1, PAK1IP1, PBX1, PCBD2, PCDHB11, PCTP, PDIA5, PEA15, PELI2, PER3, PEX10, PFKFB2, PGM2, PGM2L1, PGM3, PHF8, PHGDH, PHLDB2, PICALM, PIK3C2B, PIK3IP1, PIK3R1, PIK3R3, PKIB, PKP4, PLA2G2A, PLD1, PLK2, PLPP1, PLPP6, PMEPA1, PMS2, POLR1E, POLR3E, POPDC1, PPFIBP1, PPFIBP2, PPM1K, PPP1CB, PRAC1, PRIM1, PRKAA2, PRKCA, PRKCH, PRKD1, PSAT1, PTGER4, PTPN14, PTPN9, PTPRM, PTPRR, PURA, PWWP3B, RAB27A, RAB3B, RADX, RAI14, RALY, RAPGEF5, RASAL2, RASSF5, RAVER2, RBBP9, RCAN3, RDH10, RELN, RETREG1, RFX3, RGL1, RHOU, RIGI, RNF144B, RNF43, RNFT2, ROBO1, RPL5, SAMHD1, SASH1, SAT1, SCAP, SDC2, SDC4, SDF2L1, SEC14L2, SEC24A, SEC24D, SEMA6D, SEPTIN11, SEPTIN6, SERP1, SERPINB5, SESN1, SESN3, SGK1, SH3BGRL2, SH3RF1, SHROOM3, SI, SKAP2, SLC12A2, SLC15A2, SLC16A14, SLC16A6, SLC18B1, SLC22A23, SLC25A20, SLC27A2, SLC2A3, SLC30A7, SLC35F2, SLC38A4, SLC39A7, SLC41A1, SLC43A1, SLC44A1, SLC45A3, SLC50A1, SLC7A11, SLC7A2, SLC9A7, SLCO5A1, SLFN5, SLITRK3, SLITRK6, SMAD1, SMARCD3, SMC6, SMPD2, SNAI2, SNAPC2, SNX25, SOCS2, SORBS2, SORD, SORL1, SP4, SPCS3, SPDEF, SPOCK1, SPRY1, SPTLC3, SQLE, SRGAP3, SRPRB, SSBP2, SSR3, ST3GAL4, ST6GALNAC1, ST7, STEAP4, STK17B, STK39, SUSD6, SWT1, SYNE2, SYTL2, TARBP1, TBC1D1, TBC1D4, TBC1D8, TDP1, TGM3, TIMP2, TIPARP, TLL1, TLN2, TLR3, TMCC3, TMED5, TMEM117, TMEM140, TMEM144, TMEM268, TMEM39A, TMEM45B, TMEM79, TMEM87B, TMPRSS2, TNFAIP3, TNFRSF10B, TNFSF15, TNIK, TP53, TP53INP1, TPCN1, TPD52, TPM1, TRIB1, TRIM25, TRIM36, TRIM52, TRPM8, TRPS1, TSC22D1, TSKU, TSPAN7, TSPYL2, TULP4, TUT7, UAP1, UBE2G1, UBE2J1, UGT2B15, UGT2B17, UGT2B28, USP25, USP33, USP53, VCL, VEGFA, VLDLR, VOPP1, VTA1, WDR91, WIPI1, WLS, WWC1, YIPF1, ZBTB1, ZBTB16, ZBTB43, ZC3H6, ZFHX4, ZIC2, ZNF350, ZNF652
Column: oncotarget-06-34358-s005.xlsx-Sheet1-Unnamed_1
Caption: an 86% overlap, with > 4 times more differentially expressed genes identified by RNA-Seq (**Supplementary Table 4**)

Genes (563): AASS, ABCC1, ABCC4, ABHD3, ACACA, ACAD8, ACLY, ACOX3, ACP4, ACSL1, ACSL3, ACSM1, ADPGK, AFF3, AFF4, AGR2, AKAP12, ALDH1A3, ALG2, ALPK2, ANGPT2, ANKH, ANKRD37, ANXA1, AP2S1, APLN, APP, APPBP2, AQP4, ARFGAP3, ARFGEF3, ARFIP1, ARFIP2, ARHGAP26, ARMC12, ARMCX3, ARSG, ATAD2, ATG101, ATOSB, ATP10A, ATP7B, ATP8B2, ATP8B3, ATRNL1, AZGP1, B3GAT1, BAIAP2, BBX, BCAP29, BHLHA15, BMPR1A, BMPR1B, BTAF1, C1orf116, C1orf21, C2orf76, C8orf44-SGK3, C9orf152, C9orf72, CADM2, CADPS2, CALU, CAMKK2, CANT1, CAP1, CAPZB, CARMIL1, CARTPT, CBLL1, CCDC141, CCDC149, CCDC163, CCN4, CDC14B, CDC25A, CDC42EP3, CDK2AP2, CDK6, CDYL2, CENPN, CEP112, CEP44, CFAP91, CHKA, CHMP2B, CHN2, CHPF, CHRNA2, CHST2, CITED1, CLDN8, CNKSR2, CNOT12, COPB1, CORO1B, CORO2A, CPEB3, CPLX1, CREB3L4, CRELD2, CRISPLD2, CSGALNACT1, CSRP2, CTNNA2, CUL7, CXCR4, CYBC1, CYP1A1, CYP2U1, CYP51A1, CYTH1, DBI, DERL2, DGKA, DIPK1A, DIPK2A, DNAJB9, DNAJC10, DNAJC3, DNAL1, DNM1L, DOCK8, DSC1, DSG1, DUSP10, EAF2, ECI2, EDEM1, EDEM2, EDEM3, EIF4G1, ELAPOR2, ELF2, ELK4, ELL2, ELMO2, ELOVL1, ELOVL7, EML1, EMP1, ENTPD7, ENTREP1, EPN2, ERBIN, ERGIC2, ERLEC1, ERN1, ERO1A, ERRFI1, ESRP2, ETV1, EVA1B, EXTL2, F5, FADS1, FAM174B, FBXL7, FBXO38, FBXW2, FDFT1, FDPS, FGD4, FHDC1, FICD, FKBP11, FKBP2, FOCAD, FOXG1, FRK, FRYL, FXYD3, FYRD1, FZD5, GADD45G, GALE, GALK2, GALNT12, GBF1, GCAT, GCNT1, GHR, GLB1L2, GLUD1, GLUD2, GLUL, GLYATL1, GLYATL2, GMPPA, GMPPB, GNMT, GOLGA2, GOLGA3, GOLGB1, GPHRA, GPR137C, GREB1, GRHL1, GRK2, GUCY1A1, HEBP2, HERPUD1, HES6, HGD, HID1, HIPK2, HM13, HMGCR, HMGCS1, HMGCS2, HMGXB3, HOMER2, HOOK2, HPGD, HS3ST1, HSPA13, HSPA2, HYOU1, IDI1, IGF1R, IGFBP3, IL20RA, IMPDH1, INPP4B, INSIG1, INTS10, IQGAP2, IQUB, IRAK4, IRS2, ITGAV, KCNAB1, KCNMA1, KCNN2, KCTD1, KCTD3, KDELR2, KDELR3, KLC2, KLF15, KLF4, KLF5, KLHL29, KLK2, KRT18, KRT19, KRT8, LAMA1, LARP1B, LAT2, LCP1, LDLR, LDLRAD3, LIG4, LIN7B, LONRF1, LPAR3, LPIN1, LRCH1, LRIG1, LRP2BP, LRRC46, LRRC59, LRRC8A, LRRFIP2, LSS, LYPLAL1, MAF, MAK, MALT1, MANF, MAP3K6, MAP7D1, MAP9, MAPK10, MAPK6, MARCHF5, MBOAT2, MCEE, MCFD2, MCTP2, MERTK, MESP1, MFN1, MGAT1, MIA2, MICAL1, MKLN1, MLPH, MMAA, MMRN2, MOGAT2, MON2, MORC4, MORF4L2, MPHOSPH9, MRPS18A, MSMO1, MSTO1, MTMR2, MTMR9, MTOR, MYADM, MYBPC1, MYDGF, MYO1C, MYOF, NANS, NAT1, NCAPD3, NDFIP2, NDRG1, NEDD4L, NFIB, NFKBIA, NHERF2, NIBAN1, NIPA2, NNT, NOSTRIN, NPPC, NR4A1, NSMAF, NTAQ1, NTNG1, NUDT19, NUP58, NUP98, ODC1, OR5B2, ORM1, ORM2, OTULINL, PACS1, PACSIN2, PAK1IP1, PANX3, PARM1, PASK, PCDH1, PCMT1, PCSK5, PCTP, PCYT2, PDIA5, PDLIM5, PEA15, PER1, PEX10, PFKFB2, PGC, PGM2, PGM3, PHF8, PHGR1, PHOSPHO1, PICALM, PLEKHG2, PLPP1, PLPP6, PMEPA1, PNPLA8, POLD4, POLR3E, POTEE, POTEH, POTEM, PPFIBP2, PPM1A, PPM1D, PPM1K, PPP1CB, PRAG1, PREB, PRKCA, PRKCH, PSD3, PTGER4, PTN, PTPN18, PTPN21, PTPN9, PTPRCAP, PTPRM, PTPRN2, PWWP3B, RAB27A, RAB3B, RALGPS2, RALY, RAPGEF5, RASD1, RDH10, REPS2, RFPL2, RHOB, RHOBTB3, RIMS1, RPL36AL, RPS6KA3, RUSC1, SAR1B, SASH1, SAT1, SC5D, SCAP, SDF2L1, SDK1, SEC16A, SEC23B, SEC24A, SEC24D, SEC31A, SEC61G, SELENOK, SELENOP, SELENOS, SEMA4A, SGK1, SH3D19, SHROOM3, SIPA1L2, SLC10A7, SLC15A2, SLC16A6, SLC1A5, SLC22A1, SLC22A23, SLC22A3, SLC25A25, SLC26A3, SLC2A14, SLC2A3, SLC30A7, SLC33A1, SLC35B1, SLC35F2, SLC35G5, SLC36A4, SLC38A4, SLC39A10, SLC39A7, SLC41A1, SLC43A1, SLC50A1, SLC52A2, SLC5A4, SLC6A3, SLITRK6, SMAP1, SMIM14, SMPD2, SMS, SNAI2, SNAP23, SNAPC2, SNCG, SNX25, SOCS2, SORD, SP9, SPATA13, SPATA6L, SPCS3, SPDEF, SPOCK1, SPRYD7, SQLE, SRP19, SSR3, ST3GAL4, ST6GAL1, ST6GALNAC1, STARD4, STEAP4, STK17B, STK39, STK40, STYK1, SUCO, SUN2, SWT1, SYNJ1, SYVN1, TACC2, TARP, TBC1D1, TBC1D4, TBC1D8, TBX15, TCAF1, TCAF2, TENM1, TEX2, TG, TGM2, THRB, THSD7A, THYN1, TIGD6, TIPARP, TJP1, TMCC3, TMED5, TMED9, TMEM121B, TMEM125, TMEM198, TMEM268, TMEM39A, TMEM79, TMEM87B, TMPRSS2, TNFAIP3, TNFAIP8, TNFRSF10B, TNK2, TP53INP2, TPM1, TRIM24, TRIM3, TRIM33, TRIM36, TRIM5, TRIM52, TRPM2, TRPM4, TRPM8, TSKU, TTC39A, TTN, TUBA3E, TULP3, TUT7, TXNDC11, TXNDC16, UBE2G1, UBE2J1, UBN2, UGT2B11, UGT2B28, VCL, VEGFA, VLDLR, VSTM2A, WDR41, WFS1, WHRN, WIPI1, WWC1, YIPF1, ZBTB1, ZBTB10, ZBTB24, ZCCHC9, ZDHHC20, ZNF18, ZNF350, ZNF385B, ZNF518B, ZNF652, ZNG1B, ZSWIM8
Column: oncotarget-06-34358-s005.xlsx-Sheet1-Unnamed_3
Caption: an 86% overlap, with > 4 times more differentially expressed genes identified by RNA-Seq (**Supplementary Table 4**)

Genes (1488): ABCA1, ABCA12, ABCA2, ABCC5, ABCC6, ABCC8, ABCG1, ABHD14B, ABLIM1, ABR, ABRAXAS1, ABTB2, ACAA2, ACACB, ACAD10, ACAP3, ACKR3, ACOXL, ACP5, ACSL4, ACSL6, ADAM22, ADAM23, ADAMTS13, ADAMTS17, ADAMTSL4, ADAP1, ADAT2, ADCY1, ADCY10, ADCY3, ADCY7, ADD3, ADGRB2, ADGRG6, ADISSP, ADNP, ADORA2B, ADRA1A, ADRA2C, AFAP1L2, AFMID, AGT, AHDC1, AHNAK2, AIF1L, AKAP13, ALDH3B2, ALDH5A1, ALOXE3, ALX4, AMIGO1, AMIGO2, AMOT, AMOTL2, ANGEL1, ANKRD13A, ANKRD13B, ANKRD16, ANKRD2, ANKRD24, ANKRD26, ANKRD28, ANKRD31, ANKRD36, ANKRD44, ANKS1B, ANLN, ANP32E, ANTXR1, ANTXRL, ANXA9, AP1S3, AP3M2, APBA2, APBB1, APCDD1, APOBEC3C, APOL6, ARAP1, ARHGAP12, ARHGAP18, ARHGAP20, ARHGAP27, ARHGAP29, ARHGEF10, ARHGEF11, ARHGEF17, ARHGEF2, ARHGEF25, ARHGEF40, ARHGEF7, ARID1B, ARK2C, ARNT2, ARRB2, ARVCF, ASAP2, ASB13, ASIC1, ASPH, ASPNAT, ASS1, ASTL, ASTN2, ATG16L2, ATP10D, ATP11A, ATP11C, ATP2B1, ATP2B4, ATP6V1E2, ATP8A1, ATXN7L1, ATXN7L2, AURKA, AUTS2, B4GALNT4, BAHCC1, BAMBI, BANK1, BARD1, BARX2, BASP1, BATF2, BAZ2B, BBS9, BCHE, BCL11B, BCL2L11, BCL9, BCLAF1, BCORL1, BEND7, BEST1, BEST4, BHLHE41, BID, BIN1, BIRC3, BLNK, BMERB1, BMF, BMP1, BMX, BPHL, BPTF, BRCA1, BRCA2, BRF1, BRSK2, BSG, BTBD19, BTD, BTG2, BTN2A2, BTN3A2, C12orf60, C14orf132, C14orf93, C16orf89, C16orf96, C1QTNF6, C1R, C2CD2, C2orf15, C2orf81, C3orf18, C8orf34, C9orf43, CA12, CAB39L, CABLES1, CABLES2, CACHD1, CACNA1G, CACNA1H, CACNB2, CACNB3, CADM1, CALD1, CAMK2B, CAMK2D, CAMK2G, CAMK2N1, CAMKK1, CAMKMT, CAPN3, CAPRIN2, CAPS2, CARNS1, CASK, CASP8, CBFA2T2, CBLN2, CBX2, CBX6, CC2D2A, CCDC110, CCDC134, CCDC14, CCDC148, CCDC171, CCDC177, CCDC59, CCDC69, CCDC74B, CCDC83, CCDC85A, CCDC88B, CCDC88C, CCDC93, CCL20, CCNE2, CCNG2, CD177, CD200, CD47, CD59, CD82, CD83, CDC45, CDCA7, CDCA7L, CDH24, CDH26, CDHR1, CDIN1, CDK18, CDK8, CDNF, CDON, CEBPA, CEL, CELSR2, CENPE, CENPI, CENPV, CEP170, CEP250, CEP290, CEP55, CEP68, CEP78, CERK, CERS1, CES3, CES4A, CFAP20DC, CFAP300, CFAP70, CFAP92, CGNL1, CGREF1, CHN1, CHRNA3, CHRNA5, CHST10, CHST15, CHTF18, CIART, CILK1, CIMAP1C, CIMAP3, CLCN2, CLEC2D, CLIC2, CLIP2, CLMB, CLMN, CLSPN, CLSTN1, CLYBL, CMBL, CMPK2, CMTM7, CNNM4, CNOT2, CNTN4, CNTNAP1, CNTNAP3, COBL, COBLL1, COL16A1, COL18A1, COL27A1, COL5A1, COL5A2, COL9A2, COLEC12, COPS7A, COQ10A, CPAMD8, CPNE7, CPS1, CRACD, CRACDL, CRAT, CREB5, CREBZF, CRMP1, CROCC, CRTC1, CRTC3, CRYZ, CSAD, CSF1, CSMD1, CSRNP2, CTDSPL, CTSH, CTTNBP2, CUEDC1, CYB561A3, CYB5D2, CYB5R5, CYFIP2, CYP39A1, CYP4V2, CYRIA, CYTH3, DAAM2, DAB2IP, DAPK2, DBP, DCAF17, DCBLD2, DCUN1D1, DCUN1D2, DDB2, DDC, DDIT4, DDR1, DDX11, DEGS2, DENND1B, DENND2B, DENND3, DENND4B, DENND5B, DEPDC5, DEPTOR, DET1, DFFB, DGAT2, DGKH, DGLUCY, DIAPH2, DIO3, DIPK2B, DIS3L, DMBX1, DMTN, DMXL2, DNAH8, DNAI7, DNM1, DNMT3A, DOC2A, DOCK10, DOK1, DOK6, DOK7, DPF1, DPF3, DPYSL2, DPYSL3, DPYSL5, DRAM1, DSEL, DTL, DTX3, DTX4, DUSP5, DZIP1L, DZIP3, E2F2, E2F7, EBF3, ECE1, ECHDC2, EDN2, EEFSEC, EEIG1, EEIG2, EEPD1, EFCAB11, EFCC1, EFHC2, EFNB3, EFR3B, EGLN3, EHBP1L1, EHD3, EIF4A2, EIF4E3, ELFN1, ELFN2, ELOVL6, EML4, EML5, EML6, ENC1, ENGASE, ENO2, ENOSF1, ENPP5, ENTR1, ENTREP2, EPB41, EPB41L1, EPHA10, EPHB6, EPM2A, EPPK1, EPS8, ERAP2, ERC1, ESPL1, ESPN, ESYT3, ETNPPL, EVA1C, EVC, EXO1, EXPH5, EXTL1, EYA2, F2R, FAHD2B, FAM117B, FAM131B, FAM13B, FAM149A, FAM169A, FAM177B, FAM184A, FAM186B, FAM20C, FAM222B, FAM234B, FAM50B, FAM78A, FAM86B1, FANCI, FARP1, FBXL2, FBXL7, FBXO15, FBXO41, FBXO43, FBXO44, FBXO9, FCGBP, FCGR2C, FCHSD2, FDXR, FERMT1, FFAR2, FGD3, FGF13, FGFR1, FHOD3, FIGNL1, FKBP7, FKTN, FLCN, FLT4, FMNL1, FN1, FNDC10, FOLH1, FOXD2, FOXM1, FOXN3, FOXRED2, FRMD3, FRMD5, FRMPD1, FRMPD2, FSCN1, FSCN2, FSTL3, FUS, FUT8, FYN, FZD3, GABBR1, GADD45A, GALNT10, GALNT14, GAREM2, GARNL3, GAS6, GASK1A, GASK1B, GATA2, GBP3, GDPD1, GDPD5, GFOD1, GGA1, GHRL, GIGYF1, GIMAP2, GIMAP6, GJD3, GLCCI1, GLCE, GLDC, GLIPR1L2, GLIS2, GLP1R, GLS2, GM2A, GMNN, GNAZ, GOLGA6L10, GOLGA6L9, GOLGA8A, GPAM, GPC2, GPD1L, GPER1, GPM6B, GPR137B, GPR155, GPR157, GPR160, GPR161, GPR176, GPR27, GPR63, GPRIN2, GPSM1, GRAMD1C, GRAMD2A, GRAMD4, GRB14, GRIK1, GRIK5, GSAP, GSDME, GSTA4, GSTK1, GULP1, GXYLT2, GYG2, H2BC18, H3C2, H4C2, HACD1, HAP1, HECTD2, HEG1, HELLS, HEPACAM, HERC2, HFE, HFM1, HHAT, HIP1, HLF, HLTF, HMCES, HMGA1, HMGN3, HNRNPDL, HOXB9, HOXC8, HOXC9, HPCAL4, HS6ST2, HSD11B2, HSD3B1, HSD3B7, HSPA4L, HSPB8, HSPG2, HTRA1, ICA1L, ID3, IDS, IDUA, IFIT1, IFIT2, IFIT3, IFIT5, IFT80, IGSF3, IGSF9, IGSF9B, IKBKE, IKZF2, IKZF3, IL17C, IL17RB, IL17RD, IL1RAP, IL1RN, IL27RA, ILDR2, INHBB, INKA2, INPP4A, INPP5B, INPP5J, INTS6L, IP6K2, IQCN, IQSEC1, IRF1, IRF2BP2, IRF2BPL, IRX2, IRX3, IRX5, ISL2, ISM2, ISX, ITGA2, ITGB1BP1, ITGB4, ITIH4, ITPR1, ITPR3, JADE2, JADE3, JAG2, JAKMIP1, JCAD, JDP2, JMJD1C, JRK, KALRN, KANK2, KANSL1, KANSL3, KAT2A, KAZN, KCNAB2, KCNG1, KCNH3, KCNIP3, KCNK5, KCNQ4, KCNS3, KCTD15, KCTD17, KHDRBS3, KHK, KIAA1217, KIF12, KIF18B, KIF20B, KIF2A, KIF2C, KIF3C, KIFC1, KITLG, KLF10, KLHL1, KLHL13, KLHL21, KLHL3, KLHL32, KLHL35, KLLN, KMT5C, KRT80, KSR2, LAMB1, LARGE2, LARP1, LCA5L, LDAF1, LDB1, LETMD1, LGALS3BP, LGALS8, LGI2, LHFPL2, LIAS, LIF, LIMA1, LIN9, LIPT2, LMF1, LMNB1, LMNTD1, LMX1B, LNX2, LOC728743, LONRF2, LOXL3, LPCAT4, LRBA, LRFN1, LRIG3, LRP1, LRP5, LRP6, LRRC20, LRRC31, LRRC37B, LRRC56, LRRC7, LRRC8D, LRRCC1, LRRK1, LRRN1, LRRN2, LTBP1, LTBP2, LTBP3, LTN1, LUC7L3, LUM, LUZP2, LYN, LYST, MAB21L4, MACIR, MACROD2, MACROH2A1, MAGI1, MAJIN, MAN1A1, MAN1C1, MAN2A2, MANBA, MANEA, MAP1A, MAP2K6, MAP3K14, MAP3K20, MAP3K8, MAP4K1, MAP4K4, MAP7D3, MAPKAPK3, MAPRE2, MAPT, MARK1, MAST1, MAST4, MATCAP2, MATN2, MB, MBTD1, MCC, MCF2L, MCM10, MCM2, MCM3, MCM4, MCTP1, MECOM, MED14, MELK, MELTF, METAP1D, METRNL, METTL15, METTL8, MEX3A, MGAT4A, MGAT5, MICAL3, MID1, MKI67, MLKL, MLXIPL, MMP10, MMP11, MMP16, MMP24, MMP25, MORC3, MPP3, MR1, MRPS25, MS4A8, MSI2, MSRB3, MTA1, MTERF2, MTF2, MTSS1, MTSS2, MTURN, MTUS1, MVB12B, MX1, MXI1, MXRA8, MYC, MYH10, MYH7B, MYLK, MYO15B, MYO1B, MYO5A, MYOZ1, MYRIP, MYT1, N4BP3, NAB1, NABP1, NAIP, NAP1L1, NAPEPLD, NAPSA, NAV1, NBEA, NBEAL2, NBPF1, NCAPH, NCBP3, NCOA2, NCOA3, NCOA7, NCOR2, NCR3LG1, NDP, NDRG2, NDUFAF4, NEFL, NEIL1, NEK1, NET1, NETO1, NEU4, NFASC, NFAT5, NFATC1, NFKB1, NFRKB, NINJ1, NINL, NIPSNAP3A, NKD1, NKD2, NLE1, NLGN1, NLGN4Y, NLRC5, NLRP9, NLRX1, NMNAT2, NMNAT3, NOS3, NOTCH1, NOVA1, NOXA1, NPTX2, NR1D1, NR1D2, NR3C2, NR4A2, NR6A1, NRARP, NREP, NRG3, NRM, NRXN2, NSG1, NT5M, NTSR1, NUAK1, NUAK2, NUDT6, NUMA1, NUP107, NUP210, NUP214, NUP54, NUP93, NUSAP1, NWD1, NXPE1, OAS3, OBSCN, ODAM, ODF2L, OGDHL, OGFRL1, OLFM2, OPRK1, OPRL1, OPTN, OR51E1, OSBPL3, OSR2, OTUD3, P2RX7, PABIR3, PABPC4, PACS2, PADI2, PAK1, PAK3, PARD3B, PARD6G, PARP10, PARP14, PATL2, PATZ1, PAX1, PBX1, PCBP2, PCBP3, PCDH11X, PCDH11Y, PCDHB11, PCED1A, PCED1B, PCNX2, PCNX4, PCOLCE, PCP2, PDLIM2, PDPR, PDZK1IP1, PELI2, PER2, PER3, PEX5, PFKM, PFN2, PGAP1, PGM2L1, PGPEP1, PHC1, PHF21A, PHF7, PHGDH, PHLDB1, PHYHIP, PIAS2, PIGV, PIGZ, PIK3C2B, PIK3IP1, PIK3R1, PIK3R2, PIK3R3, PIM1, PITPNM2, PITPNM3, PITX1, PKD1, PKIB, PKMYT1, PKNOX2, PKP4, PLA2G2A, PLA2G4D, PLCG2, PLCH1, PLD1, PLD6, PLEKHA2, PLEKHA6, PLEKHA7, PLEKHG4, PLEKHH1, PLK2, PLK3, PLLP, PLPPR1, PLS1, PLSCR1, PMS2, PNCK, PNISR, PNMA2, PNPLA3, PODXL, POFUT3, POLE4, POLG2, POLL, POLQ, POLR1D, POLR1E, POLR3GL, POU2AF2, POU2F1, POU5F1B, PPARGC1B, PPFIA2, PPL, PPM1M, PPP1R14C, PPT1, PRC1, PRELID3A, PRIM1, PRKACB, PRKAR1B, PRKD3, PRKG2, PRKX, PRMT9, PRNP, PROM2, PROS1, PRPF4, PRPF40B, PRR16, PRR29, PRRC2B, PRSS23, PSAT1, PSD4, PSIP1, PSPH, PTBP2, PTCH1, PTK2B, PTK6, PTPN14, PTPN3, PTPN4, PTPRB, PTPRR, PTPRS, PTPRU, PURA, PUS7, PXK, PYGL, QRICH2, R3HDM1, RAB19, RAB26, RAB36, RAB37, RABGAP1L, RABL2A, RACGAP1, RADX, RAI14, RAI2, RALB, RALGPS1, RAP1GAP2, RAPGEF1, RARA, RARG, RASA4, RASAL2, RASL11B, RASSF2, RASSF4, RASSF5, RASSF8, RAVER2, RBBP9, RBFOX2, RBFOX3, RBM15, RBM7, RBMX, RBPMS, RCAN2, RCAN3, RCBTB2, RCC2, RCCD1, RDH16, REEP1, RELB, RELN, REPIN1, RETREG1, REV3L, REXO2, RFLNB, RFX3, RFX5, RGL1, RGS10, RGS12, RGS3, RHBDF2, RHD, RIGI, RIMS4, RIN2, RIPOR2, RNF128, RNF144A, RNF144B, RNF207, RNF43, RNF44, RNFT2, ROBO1, ROPN1B, ROR2, RPGRIP1L, RRM2, RSAD2, RTN1, RTN4R, RTN4RL1, RTTN, RUNX2, RXRA, SALL2, SAMD11, SAMD4A, SAMD5, SAMHD1, SATB2, SAXO5, SAYSD1, SCAMP5, SCARF1, SCARF2, SCNN1A, SCNN1D, SDC1, SDC2, SDC4, SELL, SEMA3B, SEMA3G, SEMA4C, SEMA4F, SEMA5A, SEMA6B, SEMA6C, SEMA6D, SEPTIN11, SEPTIN6, SERPINB5, SERPINI1, SESN1, SESN2, SESN3, SETDB1, SETMAR, SEZ6, SFI1, SFR1, SFTPA2, SGMS1, SGO1, SGSM1, SH2B1, SH2D4A, SH3BGR, SH3BGRL2, SH3BP1, SH3BP5, SH3GL3, SH3PXD2B, SH3RF1, SH3YL1, SHF, SHFL, SHISA3, SI, SIDT1, SIK1, SIK3, SIPA1L1, SLAIN1, SLC12A2, SLC12A6, SLC13A4, SLC16A14, SLC16A2, SLC16A3, SLC18B1, SLC20A2, SLC22A10, SLC23A2, SLC24A1, SLC25A12, SLC25A27, SLC25A48, SLC27A2, SLC29A1, SLC2A11, SLC2A9, SLC30A10, SLC35E3, SLC35F3, SLC37A1, SLC38A9, SLC43A2, SLC44A1, SLC4A9, SLC60A1, SLC6A11, SLC6A19, SLC6A9, SLC7A2, SLC7A5, SLC9A3, SLC9A5, SLC9A7, SLCO4A1, SLCO5A1, SLFN5, SLITRK3, SLX4IP, SMAD1, SMAD3, SMAD7, SMARCA4, SMARCC2, SMARCD3, SMC2, SMC6, SMCO3, SMG7, SMIM3, SNAPC4, SNED1, SOBP, SORBS2, SORBS3, SORL1, SOWAHB, SOX8, SP4, SPATA18, SPATA20, SPATA6, SPC24, SPIRE1, SPRY1, SPTBN1, SPTLC3, SRCIN1, SRGAP3, SRMS, SSBP2, SSBP3, SSTR5, ST6GALNAC4, ST6GALNAC5, ST6GALNAC6, ST8SIA4, STARD9, STC2, STK32A, STK32C, STK33, STK38, STMN4, STON2, STOX1, STRBP, STRIP2, STUM, STXBP5L, STXBP6, SUFU, SUGCT, SUN1, SUSD2, SUSD4, SUSD6, SVIL, SVIP, SYBU, SYNE2, SYNGAP1, SYNJ2, SYNM, SYNPO, SYT15, SYT9, SYTL2, TAP2, TARBP1, TBC1D24, TBC1D2B, TBC1D5, TBL1Y, TBX1, TBX10, TCF19, TCF3, TCF7L2, TCFL5, TCOF1, TDP1, TEAD1, TEF, TENM2, TEX9, TFDP2, TFPI, TGFA, TGM3, THBS4, THNSL1, THPO, THRA, THUMPD2, TIA1, TIAM2, TIMP2, TINAGL1, TK1, TLE3, TLL1, TLN2, TLR3, TLR5, TM7SF3, TMCC2, TMEM106C, TMEM116, TMEM117, TMEM123, TMEM131L, TMEM132A, TMEM144, TMEM158, TMEM170A, TMEM178A, TMEM181, TMEM217, TMEM229B, TMEM266, TMEM38A, TMEM38B, TMEM44, TMEM45B, TMEM65, TMEM94, TMOD2, TMPO, TMPRSS6, TMTC4, TNFRSF21, TNFRSF8, TNFSF15, TNIK, TNRC6C, TOP2A, TOX2, TOX3, TP53, TP53INP1, TPCN1, TPPP, TPX2, TRAF5, TRAK1, TRDMT1, TRERF1, TRIB1, TRIM29, TRIM38, TRIM45, TRIM66, TRNP1, TRPS1, TRPV6, TSC1, TSC22D3, TSEN2, TSHZ3, TSLP, TSPAN11, TSPAN12, TSPAN3, TSPAN5, TSPAN7, TSPAN8, TSPEAR, TSPOAP1, TTC28, TTC7B, TTL, TTYH2, TUB, TUBB4A, TULP4, TXNIP, TYMS, UACA, UBA7, UBP1, UBTF, UGT2B15, UGT2B17, UHRF1, UNC5B, UPF3A, USP53, VASH1, VASH2, VGLL4, VIPR2, VOPP1, VPS13B, VPS54, VWA2, VWA5A, WASF1, WASF3, WDR31, WEE1, WLS, WNK2, WNK3, WNT10B, WNT2B, WWC3, XRCC2, YAP1, YEATS2, ZBBX, ZBTB34, ZBTB43, ZC2HC1C, ZC3H13, ZC3H4, ZC3H6, ZC4H2, ZDHHC14, ZFHX4, ZFP62, ZFP90, ZFTA, ZHX3, ZIC2, ZIC5, ZKSCAN4, ZMAT1, ZMAT3, ZMYM3, ZMYND11, ZMYND12, ZMYND15, ZNF124, ZNF133, ZNF195, ZNF232, ZNF251, ZNF286A, ZNF326, ZNF337, ZNF346, ZNF365, ZNF385A, ZNF391, ZNF395, ZNF445, ZNF462, ZNF483, ZNF491, ZNF496, ZNF514, ZNF554, ZNF573, ZNF596, ZNF618, ZNF620, ZNF624, ZNF667, ZNF680, ZNF703, ZNF704, ZNF711, ZNF736, ZNF74, ZNF778, ZNF780A, ZNF84, ZNF862, ZNRF3, ZSCAN18, ZSCAN30, ZSWIM5, ZXDC, ZYG11A, ZYX
Column: oncotarget-06-34358-s005.xlsx-Sheet1-Unnamed_5
Caption: an 86% overlap, with > 4 times more differentially expressed genes identified by RNA-Seq (**Supplementary Table 4**)

Paper: PMC4741458 (part 1 of 2)
